Gene lists read by software from the paper's tables and supplementary files (Rummagene). Names were converted to human gene symbols, whatever the organism studied; row order is not kept.

Genes (30): FN1, IL10RA, IL6R, C2, CISH, TGFBI, CSF1R, TLR1, TNFSF10, PYCARD, ITGB2, ARG2, HLA-DMA, CASP1, FCER1G, PSMB10, CX3CR1, CYBB, EGR1, NFIL3, GATA3, CTSS, MAP4K4, IFNAR2, TAP1, FKBP5, DEFB1, ZBTB16, NFKBIA, TP53
Column: Table1.xlsx-Data_S2-symbol

Genes (25): METTL9, UBC, PIGR, UBE2L6, SSX2IP, CST7, SAT1, GZMH, TOP1, OCIAD2, ID2, MAP1B, BIRC3, PET100, C19orf33, PRPF38B, FKBP5, LDAF1, ENTPD5, CLDN1, FLNA, ARPC1B, ADM, NKG7, GLRX
Column: Table1.xlsx-Data_S6-gene

Genes (14): TNKS, TNKS2, GREM1, XRCC2, GNAS, IKBKE, MAP2K4, RUNX1, KEL, JUN, CSF1R, CCN6, QKI, PDGFRA
Column: Table1.xlsx-Data_S6-mutations

Paper: PMC12864441
